Gene lists read by software from the paper's tables and supplementary files (Rummagene). Names were converted to human gene symbols, whatever the organism studied; row order is not kept.

Genes (6): BCL2 FOXP3 KRAS STAT3 XIAP ZHX2
Column: ijms-23-07471.nxml--Target
Caption: are responsible, among others, for cell-cycle regulation, cell proliferation, and apoptosis, as reported in **Table 4**  List of RNA drugs used in cancer therapies with the indicated target gene, disease treated, and reference PMIDXIAPBCL2RAFSTAT3FOXP3KRASG12D-mutated KRAS mRNAGRB2 mRNAHSP27

Paper: PMC9267739
